Paper: PMC8105181
Source: Rummagene, which extracts columns of genes from supplementary tables. Genes are given as human symbols even where the study used another organism, and not in the table's order.

Column: main.nxml--Target_Name
Caption: all indication together with their standardized indication, ICD-11 codes, and targets are provided in **Table 2**  FDA approved NNTI drugs of all indications together with their standardized indication, ICD-11 code, and target. ABAT: GABA transaminase; ACE: Angiotensin-converting enzyme; CACNA1G: Voltage-gated calcium channel alpha Cav3.1; CACNA2D1: Voltage-gated calcium channel alpha-2/delta-1; CACNA2D2: Voltage-gated calcium channel alpha-2/delta-2; CACNA2D3: Voltage-gated calcium channel alpha-2/delta-3; CYSLTR1: Leukotriene CysLT1 receptor; D2R: Dopamine D2 receptor; DPP4: Dipeptidyl peptidase 4; DPYSL2: Dihydropyrimidinase related protein 2; F10: Activated coagulation factor X; GABRA1: GABA(A) receptor alpha-1; GABRG3: GABA(A) receptor gamma-3; GAR: Gamma-aminobutyric acid receptor; GRIA: Glutamate receptor AMPA; GRIK1: Glutamate receptor ionotropic kainate 1; hDNA: Human deoxyribonucleic acid; HIV RT: Human immunodeficiency virus Reverse transcriptase; KCNQ2: Voltage-gated potassium channel Kv7.2; KCNQ3: Voltage-gated potassium channel Kv7.3; NET: Norepinephrine transporter; NMDAR: N-methyl-D-aspartate receptor; PPP3CA: Calcineurin; SCN11A: Voltage-gated sodium channel alpha Nav1.9.; SCN1A: Sodium channel protein type 1 subunit alpha; SV2A: Synaptic vesicle glycoprotein 2A; TACR1: Substance-P receptor; TOP2: DNA topoisomerase IIF10D2RNETGABRA1; GABRG3GABRA1ACECACNA1GKCNQ2; KCNQ3NMDARCACNA2D2; CACNA2D3DPYSL2HIV RTSCN11ASV2ADPP4hDNATOP2CYSLTR1GRIAPPP3CACACNA2D1TACR1N.A.ABATSCN1A
Genes (16): ABAT, ACE, CACNA1G, CACNA2D1, CYSLTR1, DPP4, DPYSL2, DRD2, F10, GABRA1, PPP3CA, SCN11A, SCN1A, SV2A, TACR1, TOP2A
